Source: Rummagene, which extracts columns of genes from supplementary tables. Genes are given as human symbols even where the study used another organism, and not in the table's order.

Genes (25): ACTB, ACTG1, ANKRD24, BAIAP2L2, CFL1, CIB2, DSTN, EPS8, EPS8L2, ESPN, FSCN2, GNAI3, GPSM2, MYO15A, MYO6, MYO7A, PJVK, PLS1, TPRN, TRIOBP, TWF2, USH1C, USH1G, WHRN, XIRP2
Column: v1.xml-Table_1-Gene

Genes (10): CIB2, ESPN, GPSM2, MYO15A, MYO3A, PJVK, TPRN, TRIOBP, USH1G, WHRN
Column: v1.xml-Table_1-Human_deafness

Paper: PMC10408727
